Paper: PMC3935177
Source: Rummagene, which extracts columns of genes from supplementary tables. Genes are given as human symbols even where the study used another organism, and not in the table's order.

Column: fgene-05-00040.nxml--E
Caption: 5-FU, respectively. Particularly, our results suggest four important SNP markers: rs1333798, rs695937, rs2056737, and rs1**4**  Top scoring five-node subnetworks for 5-FUUPB1CRIP1ADARB1IL18R1BLMHPRKCATPM2BUD31
Genes (8): C5AR1, CCL20, EGFL6, FFAR2, FKBP5, PON2, TPM2, UPB1

Column: fgene-05-00040.nxml--E2
Genes (8): ADARB1, BLMH, BUD31, CRIP1, IL18R1, PRKCA, TPM2, UPB1
